Paper: PMC11810045
Source: Rummagene, which extracts columns of genes from supplementary tables. Genes are given as human symbols even where the study used another organism, and not in the table's order.

Column: dmm-18-050883-TableS1.xlsx-supTable1-scRNA_Differentially_expressed_genes_in_each_cluster; dmm-18-050883-TableS1.xlsx-supTable1-Unnamed_7
Genes (1347): INTS6 LMAN2 PGRMC1 APOA1 CMPK1 CRTAP TTR KAT6B SOD2 FBP1 HSPA5 ELL2 TNFRSF12A VPS8 GLUL PNPO RELN ASAP1 CYP3A5 PROZ BNIP3L VTI1A ALDH9A1 BRI3 ERGIC1 RNASEH2B RBMS3 ALDH6A1 IFI6 HMCN1 GSTA2 MMUT ZNF106 AASS OCIAD1 ZYG11B MYO10 TCF4 ZMYND8 TIA1 TP53INP1 FAXDC2 SHMT1 NFKB1 TMEM165 TRIM44 BHMT FTCD PTMS PIGN ELF2 TMCO1 PLOD2 APOL6 EIF4EBP2 STAU1 FANCC MT-ATP8 CYP39A1 PHACTR2 PTBP2 FIGN ARRDC4 RORA FAF1 UQCRQ ORM2 IFIT1 MAOA MARCKS ZMYM2 TBC1D5 WDR12 SEC61B NAA15 MLLT10 AMBP MEIS1 KLF7 EPN1 TIPARP CHD1 SAA1 HOOK3 SLC8A1 ATM CXADR RPN1 CACUL1 H1-0 HSD17B6 TF ZC3H6 MYO1B SERF2 IPO5 AGMO PBX1 PUM3 IER2 KLF10 CDK13 DMXL2 PCBD1 GHR TMEM176A MBL2 TTN WTAP LNPEP CFAP54 CLASP2 LARP4B PPP6R3 RPL11 SERP1 SPP2 DNAH12 KLKB1 FAH HGF DAAM1 TENT4B FRK FSTL1 RFX3 CYP4F3 FGG IL1RN PRDX6 NDUFA1 SAT2 CACNB4 KCNMA1 PECR MME ECHS1 DMXL1 TSPAN14 UHMK1 EPHX2 SURF4 SRPRA ATR SERPINF1 KDELR1 NASP SLC71A2 ACAT1 SAT1 DIS3 HLF UPB1 ETNPPL SPTLC2 KMT2C PON1 CPT1A PHYH DNAJC13 SIGMAR1 CRYL1 GRHPR SHMT2 RBM25 SLF2 G6PC1 FOS AMDHD1 TOR1AIP1 HADHA KAT7 ARHGAP26 AP3S1 SLC40A1 PDS5B ALG13 HBS1L ALAS1 RHOU F5 RYR2 SLC25A15 PLEK NDUFS1 TAF2 ASCC3 BBX KDM5A VPS13A SEC62 PAG1 CFH CFHR3 HIVEP1 TM4SF4 F9 CEP43 NNMT PSMB1 KYNU SDC1 TEX10 SERPINA4 SLC2A2 PSMA7 RBM47 PHF14 FAM91A1 PNPLA3 TSKU RPS13 KCNJ6 FOXP1 MLLT3 GPAM AHCTF1 APOA5 ZMYM4 PCNX1 TFPI MT1H PARP14 TMT1A PHC3 CHST12 TRA2B KMT2A RRBP1 WSB1 CHD7 MYOF SKP1 ETFB AGT SLC31A1 LEPR PPFIA1 MXI1 ANKRD26 DNAH7 SGCE DNAJC25 SERPINB1 AKAP1 MACF1 HMGCS2 DCN ZFC3H1 ATXN7 PAN3 RAB30 ASS1 CYP2E1 SEC24D RTN4 CPN2 DDAH1 AIG1 CFHR5 AGL CSMD3 SORD ACACB UBR5 SYNE2 ADH6 TMED9 SLCO1B3 IL6ST BCL11A RBPJ BSDC1 COX7C PLIN5 ME2 COL4A2 CHD2 BTAF1 MED13L KDM6B PNRC1 SCAPER MYT1L RAP2B TCF25 ROBO1 SLC38A2 PICALM AQP3 LONP2 COBLL1 RPS27A AKR1C4 POU2F1 LAP3 FILIP1L RCL1 ZC3H12A RPL34 GLS ZFP36L2 ALAD GLUD1 CHORDC1 PPIL4 COXFA4 CYP2C9 JUNB NDUFAF6 MAP4K5 GNAI3 BHMT2 ELP4 F13B ATF3 LMAN1 ATF5 MIDEAS CHD9 MT1M NCAM1 CPLANE1 CSPP1 ACSS3 SELENBP1 RPS29 MT1E CCDC7 CTSC LYST TIMP3 EPC1 APOE COL12A1 MYO6 TRIP12 SLC39A14 ALDH3A2 HPR MBNL3 MED23 TRIO PPARGC1A MT-ND6 KLB CMBL SCCPDH MCL1 CYP2A6 PIM3 MT-CO3 DNPH1 CPEB4 GOLIM4 TPI1 HINT1 AK3 ENTPD5 PSIP1 TASOR ZC2HC1A C8B C3 APCS XBP1 NTRK2 TCEA3 CANX EDF1 HSPD1 CCDC80 HDGF GPALPP1 SMAD5 PKHD1 TMEM123 HSDL2 CSRNP1 ZC3HAV1 TMEM256 GIGYF2 MAP4K4 CLCN3 USP34 TTPA PHF20L1 AOX1 SC5D PRXL2A CNOT7 RPS19 SCAF8 SIPA1L1 ISG15 SHPRH DR1 PCDH9 ONECUT2 CYB5A HSD17B13 ITPR1 GATM LRBA RPL37 LRG1 SYNJ2 MAP2K6 IVD CCDC14 CPEB3 FABP1 EPB41L2 WRN ARPC5 ARL5B PTPRB PIAS2 FNIP2 ID2 SLC12A2 RPS8 PROX1 CYP2A7 LGR4 SMNDC1 H6PD LEAP2 ETS1 HSD17B10 IFI16 ATP5F1E PHF6 ARFGEF1 XPNPEP1 SLC38A4 CCDC88A RGN NDUFC2 DGKH TBK1 MAN2A1 F2 PPIP5K2 SLC22A7 ZFHX3 TRPC3 USP40 LTAP1 RTTN NAV2 GOT1 PANK3 DNAJB6 CCDC71L ZC3H13 CYP4A22 PNPT1 PON3 KIF1B RBPMS CYP8B1 NRP1 PCNX4 CLU TPM1 ZFAND5 ENPP1 GPATCH2L HECW2 RCAN1 LBP U2AF1L4 ARIH1 KLF15 BIRC6 IGFBP4 OSBPL8 RND1 SNX13 FADS1 MBD5 PRKG1 PIGT PTGES3 MT-ND3 TPM3 ETFA C1RL CEP57 MLXIPL HSP90AA1 MAN1A2 TOLLIP LIFR NDUFS5 SENP6 CALR TMEM205 IDH1 TMEM135 USP24 HNMT TNRC6A KAT6A UTP20 DECR1 NFE2L2 FH A2M PEBP1 ATP5MC2 AGXT DDX6 PCYOX1 CD302 FOSB MT1G MPC1 P4HB RERE MT2A AR LEMD3 MT-ND2 CPS1 HLTF AK4 ALCAM GBP1 IGFBP1 SDS TANC1 GADD45B PLXDC2 CYP4V2 WDFY3 DUSP1 RSF1 NUP98 SAP18 PDE4D GOT2 F12 VPS13B C2CD5 PPP1R3B TMEM176B DEPP1 SERPIND1 TIMP1 TP53BP2 SEL1L SLC7A2 PDCD4 CYP2C19 LDLR ANK3 NAP1L1 NSD3 ITGAV DPYSL2 FBN2 FER PCK2 ELOVL6 KPNA5 TOR1AIP2 SULT1A1 RBM26 CFLAR NFKBIZ COG6 CSMD1 ADAMTS1 TGOLN2 RNF128 RPS11 G0S2 THOC2 CYP2B6 TNPO1 C4BPA HSPH1 SLCO2B1 AVL9 CYP2J2 OAT ANXA2 SULT2A1 ORMDL3 ITIH3 UTRN RPS4X ZFYVE16 TCF12 GSN ETS2 LRRK2 GUCY1A1 RPS6 MYCBP2 RAB21 PIK3AP1 MAFF ACSM2A PRCP GTF2I U2SURP TET2 SPG11 KMT2E PARD3 CAT CBLB TGFBR2 CYP4F2 UGT2B4 HYCC1 ARF1 EVA1A AVPR1A RPS3 APOF SLC22A10 ADAM10 CXCL2 CD74 PARP8 UPF2 PLD1 RASAL2 ZFP36L1 SUCLG2 ACTG1 EGFR SORBS1 CRYZ EXOC6 GSTA1 FETUB MON2 ASGR1 ELOVL2 EHMT1 APMAP QPRT MRC1 CTPS1 PTEN MTR MMADHC VTN GABARAPL1 B2M C1orf115 MAPRE2 NRXN1 DPP6 PTPN12 SNRPD1 BKGD IPO7 TPP2 SLMAP DGAT2 QDPR NMD3 CDC42SE2 RNF152 PRKAB2 RARRES2 CD55 LCORL PRKD3 VIM BLTP1 MIMS2 RBM3 TOB1 ACSM2B NADK2 ATP1B1 BAZ1A GNAI1 APAF1 DENND1B CCNH DNAJC10 SOD1 PROC ACTB OAF EPG5 PRP4K SERPINC1 BPTF TRDMT1 ADH4 ANKIB1 SLC4A7 RPS24 DCXR MTTP MAP9 UBC DPYS ALDH1L1 EIF2AK1 MAT1A ALDH8A1 TXN ADD1 AKR1C1 PBLD ASAH1 DUSP16 CCN1 GLYAT MT1F UACA HPGD DBI MYO9A MAP2K3 IFI44 SFXN1 RPL37A BRWD3 ATP11C XPO7 EPB41 ADH1C NEB OSMR MTDH VPS13D C4BPB SMARCAD1 HP FURIN PANK1 PKD2 AAK1 MT-CYB AHNAK POLR2E FMO3 YBX3 SSBP3 PALLD TNKS2 C6 SERBP1 SESTD1 DNMT3A VCL DSE HIPK3 KIF13B GCLC ZNF281 OTC LPIN2 HAMP AOPEP ASGR2 MT-CO1 CFHR1 DHRS1 ZNF292 HGD FRYL EGR1 ALDOB LANCL1 IFI44L IL6R IL1RAP TMEM258 PCM1 NCOA7 FAHD1 CEMIP2 PIK3C3 SMC5 DCP2 PRG4 PRDX3 BAAT ANKRD36C MAN1A1 WEE1 C1S COX6C CHDH POLR2B GLRX5 COL4A1 MIDN PLIN2 FYB2 INSR FBXL20 OCIAD2 PTGR1 GADD45G SETX SBF2 TPT1 FGB SLC46A3 CYP4A11 EPB41L4B EI24 CES2 PCGF5 VKORC1 PIK3R1 ATF2 USP53 TKFC CAMTA1 ABCC2 C9 SKIC3 MTHFS XRCC5 SORL1 PHF11 CTH SYNE1 LECT2 EIF3H SCP2 DYNC2H1 HPD SLC27A2 ACSL1 ICE1 GDAP2 VPS13C CHD8 CCDC82 ATP5MG RUFY3 TRMT9B FGFR2 PTK2 REL CSAD PEPD KTN1 BOD1L1 PDLIM3 ZFP36 SHISA5 MSN PDIA3 C5 AGMAT UGT2B7 SRGAP3 FBXO38 NDUFAB1 TSC22D2 SERPINE1 HPX IQGAP1 APOC1 AHSG MIS18BP1 ZNF609 FEZ2 POR PTPRG AQP9 SLC38A3 TTC7B XDH SLC22A1 SERPINA5 DLC1 TMSB4X LARS1 SMC6 MAPK10 GRINA CCN2 CRIM1 HERC1 CEP290 EPS8 ETFDH VEZT HADHB RPS6KA5 SMOC1 CFL2 IGFBP2 HAGH ARAP2 ORM1 HNF4A BTG1 PRKACB FBXO25 GLYATL1 LDHA LCOR LIMS1 HIP1 A1CF TOP2B CLN5 PHLDA1 EPHX1 AHI1 CACNA1A SMIM14 ABI2 SREK1 TDO2 RPL41 TLK1 PHF10 FARP1 C19orf12 ANG THAP12 CEBPB STAG2 DENND4A HMGCL SLC25A47 IDI1 FAM204A RNF130 TTLL5 NCOA3 SELENOP GADD45A ADH5 IFRD1 TCERG1 FOXO1 DYRK1A FST FGA NCBP3 CELF1 ABHD2 FUS MGST2 DNAH5 SMC4 GAMT RPL23 N4BP2L1 SERPINA1 SYNPO2 PDGFRA UBXN7 DUSP6 APOC3 USP25 OTOGL SAA2 MTF2 MYC SAMD12 INO80D RIDA CLDN1 CFI DDX21 DHTKD1 BMPR2 COX8A DNAJC3 RPS12 ANGPTL3 MDH2 APOB TNFSF10 MTA3 GNE KIDINS220 INSIG1 MMS22L AGO3 RPL27A HSP90B1 MAGI2 SMAD2 ALB ARHGAP42 EPS15 RBP5 MECP2 AZGP1 NFIL3 HJV CEBPD FAM114A1 GPT2 ARHGAP12 FLRT2 MSR1 MGST1 SRGAP1 ARMC8 ERRFI1 ALDH5A1 STK3 SPG7 AGO2 NCKAP1 CLINT1 HAO2 SCARB1 DDHD1 CMTM8 CDKN1A TRIM23 CBR1 TMTC3 ATP5MC3 SLIT2 ZNHIT1 SLC6A1 ZKSCAN1 DENND4C XPR1 UBAP2L ZNF37A CTDSPL2 CYP2C8 ACSM5 NR0B2 TBC1D15 SDC2 YPEL5 HSPE1 RDH11 ACADVL ATAD2B TM4SF5 BNIP3 NEK1 SUPT20H ACAA2 COL14A1 TSPAN6 HDLBP PPP1R12A PAPSS2 PRKDC SUCLG1 TMED2 SLC20A1 ADH1A ST6GAL1 KDM5B CHP1 NUP58 MT-ND1 MGAT4A ADH1B NDUFB9 JUN TBCK COL5A2 DHCR24 KNG1 CYP27A1 C1R MYH10 TNKS CLOCK PSAT1 FTL ACTR3 ECHDC2 DOCK7 SERPING1 GSTO1 FUBP1 ADGRV1 SEC11C SMCHD1 RC3H2 TNFAIP3 ATP6V1B2 ACOX1 AKR1C2 NDRG1 ZC3H14 DIO1 IFIT5 ECH1 TXN2 PYGL ATP5PF SMG1 MIA2 CYP1A2 DNAJB9 ANP32B LIPC ABAT PLG HRG KPNA4 IRS2 RND3 CREB1 ATXN1 EPAS1 MSMO1 GLG1 SKAP2 RIF1 PERP GPCPD1 RAB3GAP1 PLEKHA2 STX7 GCLM ADIPOR2 ZNF462 PCK1 SLC16A7 ADM FASN IFITM3 KLF6 WDR11 SNTB1 TBCE IQGAP2 IGF2 KIAA0586 MAOB CNOT2 SCD OGT CEP135 ATP5MC1 MPC2 ATP1A1 PHF3 RALGAPA1 DIAPH1 CDO1 CDC42BPA MPST ITPR2 ARG1 RBP4 CFHR2 HPN NAMPT NF1 CP PGLYRP2 SNX27 BRAF PLEKHA3 APPL1 ENAH THBS1 NFKBIA PDIA4 MT-ND5 PSMD14 APOL1 RICTOR TTC14 SDCBP F7 SERPINA7 TXNL1 MEF2C RUFY2 ACADM FRMD4B HAO1 PHKB NUCKS1 HEBP2 RB1 DNAH6 SASH1 FN1 SLC27A5 SDC4 SYT7 MALT1 SEPHS2 EBP LAMP1 ACO1 XPO5 GGH CENPC MYADM ZSWIM6 CCNL1 PIPOX BHLHE40 SERPINA11 MASP2 HAL ACADSB APOA2 TMBIM6 RAP1B NDUFAF5 CD47 UGGT2 SLCO1B1 SLC10A1 SOX6 HABP2 RETREG1 GC GBP4 MTCH2 EHHADH SHFL UVSSA NR2F2 TRIB1 BCO2 ALDH2 EIF4G1 UGP2 CTNNAL1 COX5B SENP5 FGF13 SUCO BCHE RAB3IP CSDE1 PAH NAT2 ITIH1 SNX5 ATAD2 ERCC6 APOH FGL1 PGM1 MSI2 ZBTB43 DNAJC7 AADAC CARMIL1 MIPOL1 AKR1D1 RPS16 YAF2 TLE4 C8A ARID5B NOPCHAP1 RAPGEF2 RHOB HERC4 GJB1 CYP2C18 PUS7L HMGCS1 EXOC5 HAAO PAPOLG CPB2 DDX5 SCAI PFN1 RABGAP1L TLCD4 TST ATRX HIF1A EEIG1 ALDH4A1 CUX1 BIRC3 RDH16 SUGT1 TFR2 JUND ITIH2 SLC2A4RG FKBP5 OSBPL11 SORBS2 CYP7A1 ADGRA3 SDHB ZNF431 RAD23B NFAT5 PHF21A ATL3 MT1X PDK4 ARID1B DMTF1 IVNS1ABP FMO5 GBA3 SH3KBP1 CYP3A4 AFM MFSD2A EIF1 HSD11B1 ERLIN1 ECI2 DHX15 ATP2C1 AKR7A3 RUNX1 ARL6IP1 ZBTB16 DCBLD2 VMP1 TENT5A RPS14 ALDH1A1 ZNF26 RCOR3 ZEB2 LTBP1 TXNIP UGT2B17 EPHA2 CEPT1 NIPSNAP1 TMEM220 SPEF2 NEDD9 ZNF677
